Paper: PMC10227923
Source: Rummagene, which extracts columns of genes from supplementary tables. Genes are given as human symbols even where the study used another organism, and not in the table's order.

Column: CN-21-842.nxml--Unnamed_0
Genes (6): C6, C7, C2, C3, C4A, C5
